Source: Rummagene, which extracts columns of genes from supplementary tables. Genes are given as human symbols even where the study used another organism, and not in the table's order.

Genes (50): AURKA, BIRC5, BUB1, CCNB2, CCNE2, CCT2, CCT5, CDK1, CENPA, CENPE, CENPF, CENPN, CKS2, DSCC1, DTL, E2F1, E2F8, FADD, FOXM1, FXR1, HSPB1, JMJD6, KIF11, KIF2C, KPNA2, KRT23, LRRC59, MAD2L1, MCM10, MELK, MKI67, MYBL2, NEK2, NME1, NUSAP1, PCLAF, POLQ, PRC1, PSMD2, PSMD7, RACGAP1, RECQL4, RPL29, RRM2, SLC19A1, TIMM17A, TOP2A, TRIP13, UBE2C, UBE2S
Column: 41598_2020_65055_MOESM1_ESM.docx-1-Gene_Name
Caption: responses (Table 1). The data sources for each cohort are detailed in Supplemental Table **S1**  Supplementary information

Genes (10): AURKA, CCNB2, CDK1, CKS2, E2F1, E2F8, KIF11, PRC1, SLC19A1, TOP2A
Column: 41598_2020_65055_MOESM1_ESM.docx-6-Gene; 41598_2020_65055_MOESM1_ESM.docx-7-Gene
Caption: responses (Table 1). The data sources for each cohort are detailed in Supplemental Table **S1**  Supplementary information

Genes (10): CD24, CIDEC, GYG2, HCAR3, MAOA, PCOLCE2, PDE3B, PPP1R1A, RBP4, RGS1
Column: 41598_2020_65055_MOESM1_ESM.docx-8-Gene_Symbol
Caption: responses (Table 1). The data sources for each cohort are detailed in Supplemental Table **S1**  Supplementary information

Genes (10): CX3CR1, DHX40, GID8, GNAI3, MAP1LC3B, NEK11, NUSAP1, RANBP1, RDX, TMEM97
Column: 41598_2020_65055_MOESM1_ESM.docx-9-Gene_Symbol
Caption: responses (Table 1). The data sources for each cohort are detailed in Supplemental Table **S1**  Supplementary information

Paper: PMC7235228
